Gene lists read by software from the paper's tables and supplementary files (Rummagene). Names were converted to human gene symbols, whatever the organism studied; row order is not kept.

Genes (6): GAPDH, SLC2A1, TRIM46, AKT1, PHLPP2, HK2
Column: 41419_2022_4727_MOESM2_ESM.docx-0-Primary_antibody
Caption: buffer, separated by SDS-PAGE, transferred to PVDF membranes, blocked, incubated with primary antibodies (Table S**1**)  Supplemental data

Paper: PMC8967906
